Paper: PMC6906704
Source: Rummagene, which extracts columns of genes from supplementary tables. Genes are given as human symbols even where the study used another organism, and not in the table's order.

Column: main.nxml--Gene_symbol
Genes (5): ARPC5 CRK LIMA1 PFN2 SHC1

Column: main.nxml--Gene_symbol_1
Genes (5): ACTN1 CDC42 GNAI2 LAMC1 MYL12A
